Gene lists read by software from the paper's tables and supplementary files (Rummagene). Names were converted to human gene symbols, whatever the organism studied; row order is not kept.

Genes (5): C11orf65 FER NES SOD1 TCFL5
Column: nanomaterials-12-02873.nxml--IZA_Code
Caption: optimal synthetic conditions and their key properties discussed in the review is shown in **Table 2**  List of zeolites prepared from the seed-directed route with optimal synthetic conditions and their key propertiesGel Composition*BEAMTTCHAMWWMFISODFERNES

Paper: PMC9415991
